Paper: PMC10327220 (part 2 of 11)
Gene lists read by software from the paper's tables and supplementary files (Rummagene). Names were converted to human gene symbols, whatever the organism studied; row order is not kept.

Column: media-2.xlsx-Table_S1-LumB
Caption: in each subtype. Complete lists of genes and their frequencies are provided in the **Supplementary Table S1**
Genes (2317): COL5A3, F2, COL11A1, MAPK3, PSMA6, LZTFL1, SIX3, SMCP, RAB3IP, UTP14C, ANXA2, CD9, EIF2S1, OLIG3, BMX, OR51E2, PRKX, GATA3, SKA3, ADRA1D, VAMP8, AMHR2, VTN, PTPN4, PDE6D, ANAPC7, DBF4, FANCD2, POLD1, SRP9, P2RY1, AVPR1A, CCL17, HGD, RBPMS, CA2, PSMD13, ISL2, IL21, SAC3D1, BMP2, APOBEC1, NMU, PRPF6, HSPA5, PAAF1, PLCB4, CEP152, LRP10, FADD, COL3A1, MYB, PRKACA, TYR, CENPE, RAB3D, CSTA, NKX2-2, OGDHL, CTCF, PTGER3, LYZ, SLC1A1, HCRT, ZNF205, HSPA4, RIOK1, U2AF2, GRB10, NDST4, STX1A, MOGS, PGR, SAMSN1, CREB3L3, VAMP2, CD3D, MAGEA4, NSUN2, JUND, CCNB2, IL12A, MEP1A, ZBP1, DHX9, POU2F2, SSTR5, TFRC, CLTC, PLA2G2F, FZD1, CIRBP, COMP, TCF4, ITGAM, MEN1, GPR55, S100A8, ASXL1, FURIN, AMBP, CPN1, MAP3K7, ING1, NCOA3, CD79B, SLC6A3, EEF2K, SCARB2, ANAPC11, KCNH7, CNGA2, CEBPE, LDB1, CMPK2, CLIC6, SLC26A1, KIFAP3, HLCS, DAPK2, IL24, RB1, GP5, PRAME, NEUROG3, MRPL10, ESRRG, STIP1, CAMK2D, LAMTOR5, RPS6KA1, MBD3L1, PRKCD, COX6C, RAF1, GAST, GNAT3, MSH2, CTTNBP2, ACAN, IL21R, TNFRSF11B, HAUS6, ZNF784, NUP107, INPP5D, GREM1, PROKR2, CRYBA2, IDE, CYP3A5, DMPK, SEL1L3, PIP5K1B, BACE1, XIAP, FZR1, TRIM46, SHCBP1, CDK12, TYRO3, CXCR5, SLC34A1, FOXJ1, TP53, IFT140, LAS1L, CBX8, CPLX1, F2RL2, CSNK1A1, HGFAC, EDN2, CTNNA2, AMPH, MARK2, CCL3, IFITM1, CYP4A11, XPA, PAGE4, NDE1, CHAF1B, ZWILCH, NKX6-1, PRB3, SIRT6, KIF4A, COG1, TDG, KIF1A, IL5, EPHB3, PPP1R1B, EIF4G1, BDKRB1, GGT1, PRODH, DPYSL3, ITGAL, COL4A3, TRPA1, SPARC, PRTN3, NMUR2, WEE1, CCNH, ZYX, COX4I1, MOS, FGR, NPHS1, HGF, TSSK6, NUP85, SUB1, UGT1A1, ZWINT, RARA, TCF25, HERC5, XCL2, HSP90AA1, CAPN1, ADCY5, CDON, SHANK2, DISC1, TRIP13, PNOC, PABPC1L2A, PHLDA2, RAMP3, DUSP21, NCS1, PRKDC, STK36, MCHR2, AK5, OR4K5, RETN, CXCR4, CCT2, EIF4E, TRIM48, AKT1, FRS2, RPA4, OSM, PLEKHF2, PKIB, OR7D4, FOXP3, GAPDHS, PDGFRL, UMOD, IRF4, CAMK2A, TNR, RIMS2, GBX2, BRF2, CXXC1, CYP2A6, MAP3K13, MCRS1, PLAUR, RPS19, COL21A1, NEUROG1, SMN1, ITGB6, KNG1, UCHL5, C1QTNF6, TIMELESS, SEMG2, ZDHHC23, CSDC2, BDP1, CDK5, SFN, SPTBN4, GFPT1, HOXC12, KCNH2, SLC16A3, FSIP1, GTF2F1, EXO1, KCND1, NCAPG, PLCD3, RASEF, ROCK2, HSD3B1, TLE1, ZNHIT3, ZCRB1, CEP164, CDC27, TEX14, SUZ12, IFNA1, CDT1, PXN, CPNE7, SOX9, DSCC1, TPM3, USP9X, OAS3, SMARCA4, EVX1, CCL19, TRIM28, SLC2A1, MLNR, TBX21, CDK7, REG3A, NME3, VTA1, NR3C1, CXCL10, IL2RB, CD2, MCM2, KRTAP5-6, IFNB1, DMWD, FANCB, LDHC, SLC16A6, HUS1, MAP7D1, CCNE2, RIGI, STK40, CRCT1, WT1, SYT4, UBE2I, PRMT8, PNKD, CREB1, CD79A, IFIH1, CBX5, UBE2U, LBR, MLN, FASTK, SDC1, EXOSC3, ASH2L, GUK1, XRCC4, SCT, TNPO2, RAD21, PLA2G10, PSMB2, CARHSP1, HSPA2, LHX2, PDYN, ADIPOR1, TLX3, ARF6, VAX2, MAPK8IP2, IL12RB1, GNG13, RPA3, PAFAH1B1, MAX, NPFFR1, PLEKHH2, FGA, MTCP1, TK1, PRMT6, GNAI2, KCNQ3, XRCC6, E2F1, GZMB, SOX30, HSD17B6, CEP72, AIF1L, ORC6, SCYL3, CDC7, DGKE, PRSS2, CTSK, FANCG, NOL7, CIITA, PAX2, ARSB, CAMK2N2, ATRIP, ENTPD5, FER, PCNA, IFNA2, CLDN6, DCD, UBE2L6, NUP160, MYC, RANBP1, CALM2, PPP3CA, SAFB2, P2RY2, IDO1, KLHL12, LTA, IL12B, DPYSL4, PRKCB, PIAS1, CELSR3, CDK3, STX3, THBS2, GALR2, PARP6, CCNA1, KIF20B, CNTNAP2, FGFR1, PLA2G2E, KIR2DL3, HOXC13, NCAPG2, UCP3, UBE2E1, COL27A1, NFYB, PPP1R13L, SPI1, FOS, PAK6, ENTPD3, TBC1D5, HSPA1A, MCM5, DNA2, KLHL25, EPHA3, PTK2, MST1R, INCENP, MC4R, GABRB2, CAMP, KIF15, MAP3K11, N4BP3, LHX3, MAPK14, PSMB9, HEMK1, CD80, SUMO2, TLX1, PSMD14, AGTR1, SKA2, SUFU, COL24A1, PRM2, CXCL8, ATAD2, FANCC, CCNO, KCNV1, SMYD5, PLCE1, NPY, CPNE3, FCGR1A, CALML3, OR10T2, IRS4, RPS6KA5, PKLR, TRAT1, COL18A1, MGST2, IFNA17, CDC6, PNMT, SIN3B, CBX3, RAD54B, PLXNA3, DRD3, PAX7, FGFR2, PTPRN2, PBXIP1, WWP1, TYK2, TTK, GNG4, GPX6, PTK2B, ITGA8, PIK3R5, RPS6KA6, PRDX1, NUP37, TXNDC11, SSX4, TLE3, HRH3, SGPP1, TRMT2A, CBL, VCX3A, TMPRSS6, MAP3K3, HADHA, MYCN, NUP155, PBX2, STAT5A, KLF1, MAGED1, PRL, ESPL1, RAB3A, UBQLN1, EZH2, RTN4R, LYN, IFNA14, F2RL3, CCR3, RXFP4, FN1, CD8A, SP8, FAS, NFE2, GSPT1, RAB36, NTS, DAXX, SQLE, ITGB7, HSFX1, TFAP2A, DDX4, DLG1, CA9, CKAP2L, NPBWR2, EEF1G, DAZL, SF3B4, GRIN1, GSK3A, SORD, RBM17, GABPB1, PQBP1, USF2, BMP7, SETDB1, ZFAND2A, RAMP1, BNIP2, RHAG, NFYA, YWHAG, CDK1, EIF2B1, FADS1, SEMG1, FGG, POLR2D, BMP4, HOXC10, REPIN1, ATP2B2, PAK1, ROR2, PSMD5, YWHAQ, HIPK4, VDR, HAGH, TICRR, LTBP1, MAGEB3, ZFPM1, CDCA3, SERBP1, HES7, SF3A2, CTTN, UPP1, RHOXF2, PLCB3, F5, POLR3A, GCK, POLM, GALNT10, ACVR2B, MCHR1, CMTM2, OR7G2, SLC4A1, PITX1, NANOS1, TF, AKAP8L, TRIM16, PCBD2, WNT9A, MATR3, TUBGCP3, RRM2, USP18, KCNK15, SREBF2, PRMT5, TRAF2, RCC2, PPIE, MED24, FCGR3A, EIF4A3, ENTPD1, UGT2A3, E2F7, GALE, CHRD, CHRM2, S100A11, SHH, CTSD, ST6GALNAC2, DMRTB1, STAT1, TYRP1, PSMA4, F13A1, PICK1, GDF15, GRM4, SOX12, NFKBIA, TAT, SYT9, E2F5, COL4A4, PRPF19, FGF3, CGB5, EPO, TEAD3, ACTB, XBP1, CCR7, RCOR3, SYN1, OPRM1, IL23R, CD2BP2, ESM1, GLDC, NME5, NT5M, AURKB, SYT3, MAPKAPK5, SYK, HSP90AB1, ZBTB7A, CCR5, RBL1, BRCA2, KCNAB2, POLB, OR1F1, USP14, RASSF1, NPY5R, GNRH2, RIPK3, SIN3A, INA, PTK6, MKI67, HOXB5, ZBTB3, DRAP1, CLSPN, PPP1R2, SSTR4, CALCR, ADM2, OR5T2, CYP2A7, TAAR1, IDH2, POU2F1, MOGAT3, PRKACG, OCLN, SMC1B, CALM1, DCTD, CALCOCO2, IPO7, KISS1R, AKT2, CACNA1B, PKN1, PSMB5, PCSK1, PIK3CA, GRK5, MMP9, RASA1, COL16A1, COL2A1, TTR, AP2B1, IFI30, ADRB2, INPPL1, HAND2, MTUS2, CD44, STK10, DLGAP1, GNG3, AKAP9, OR1J4, ZBTB9, SIAH2, HSD3B2, FZD2, CDC45, PDHA2, CDH2, CYP2C19, TFR2, FBN2, HTR5A, SLC9A3, SSX2, EXOSC5, FGL1, CTCFL, PI4K2B, WDR38, PRKACB, SKP2, MARK3, NGF, POLR1C, CHSY3, PIK3R2, KRT19, PEG3, CYP2C8, GRK7, WIPI1, GATA4, WNT7B, ERBB3, CSNK1D, EIF4G2, NCBP1, UGT1A10, LRP2, KIF5B, TNF, PNPT1, CSAD, EPHA5, FHL2, BMI1, NPW, BIRC5, E2F4, EFNA2, EDNRA, BRD2, CDKN2A, NCOA2, BGN, WTAP, LCK, IMMT, HOXB13, KCNK9, APOE, POM121, KCNJ9, CYP2A13, OR6T1, PAK4, POU3F2, E2F3, HIRIP3, GALNT5, PSMC2, PFKM, PSMD12, CUL3, GABRB3, LACRT, HDAC11, GDI1, FBXO43, PRKAR2A, CDK2AP1, CYP3A7, PHOSPHO1, PRKCQ, GRB7, COL4A6, HCK, ULK3, TAC3, RHO, APOC3, GRM7, GADD45G, PLAT, PIK3R3, BAHCC1, CCR9, OAS2, HOXB9, GRIK2, CAMK2B, CCR6, MUC19, APOH, PARP16, OTUD7B, CFLAR, GPR19, FGF23, PLAU, TERF2IP, ZAP70, GNA12, VCAN, EOMES, CDCA2, UGT1A8, GRIN2D, PRMT3, ALOX12B, CD27, TUBB3, PCM1, CEP76, NGB, POLR3K, PLA2G2A, RNF213, PSMA3, OR10H2, TIAM1, OR2B2, FLNA, GRK6, SEMA3A, VAV2, TCF3, RFWD3, NR5A1, NPR2, RBL2, CCL15, CSNK1E, PIK3C3, E2F2, ID2, PTTG1IP, TRH, CCR2, CHRM4, ARHGEF11, PEBP1, LCP2, PHACTR3, PSMC3, SYT5, UBQLN4, RECK, GSK3B, CHRNA5, KIFC1, FGB, HTR1F, NKX2-5, OPRK1, CKAP5, ZNF396, INPP5B, HAPLN1, FEN1, ITGA11, CIAO1, CASP14, MAPK7, NT5C1B, OR7A17, AFMID, HMGB1, MC3R, GPR65, OXTR, VCAM1, STUB1, MGAT5B, PLCG1, CSF2, LHX9, KAT2A, ADAM12, GRPR, FPR1, DTYMK, CCKBR, COL5A1, ITK, BLNK, RUVBL1, CEACAM5, LSM14B, CCNB1, ABCF3, ARRB2, MCM6, ALDH1B1, SEMA4G, GTF2H1, DPYSL5, SLC6A5, FGF19, PIM3, PSMC3IP, ESRRA, SPOP, BOLA1, KCNJ4, YY1, RAC3, POU4F2, PAX6, MBOAT1, ARAF, CDC25C, TCF12, KIF18A, FBN3, AP4B1, GNAQ, CUL1, ZNF606, DSN1, TOP2B, STAR, MYBL2, CHGB, KHDRBS1, OR8A1, ZNF20, LIG1, TAS1R1, SNRPE, PSMD1, BMPR1B, CNDP1, ANXA5, APOL1, HTR1B, STK16, DLX1, OR10P1, GRIN2A, MTNR1A, DNPEP, POU1F1, DDR1, HSPA8, SMAD4, LATS1, SP100, SYNCRIP, PBK, AK7, XRCC1, XRCC5, ZNF250, ROBO2, KRTAP4-12, ISG15, KLHL23, IL18, TUBA3C, GLUD1, QDPR, DAZAP1, CALCA, RELA, DYRK4, VIL1, CSNK1G2, NAT2, KCNG3, F11, SNTG1, IKBKG, LRP1B, VAMP4, GRB14, GNAO1, DUSP4, REST, PSMB10, MMP8, PLA2G6, SDF2L1, KCNA10, AGT, PLCG2, ATP6V0B, CDC5L, POLR2E, ADAM10, RYK, TNFAIP6, IGFBP5, SPAG6, GNA14, ITGA2B, HAUS2, PPP2R1A, HNF1A, CTLA4, SIK1, NUCLEOLIN, POP7, FIBCD1, NT5C, CKS2, PIK3R4, KLK4, HDAC7, SDCBP2, TNNI3K, CTNND2, CCNF, PDGFRA, CSH1, ADCY8, HTR1E, PSMA5, FBLN1, TUBA3E, COL8A2, AHSG, RAB3B, SRF, CLIP1, PDPK1, CYP2E1, MBL2, KRT20, E2F6, PPP1R8, CNOT6, VAV3, OR4D11, HNF4A, IKBKB, DLGAP5, LGALS13, ZSCAN1, UTS2R, SCG3, LPA, COL4A2, ATP6V1A, LUM, PSMF1, PRSS23, PRC1, INS, CCNA2, TSG101, L1CAM, GNB1, ADORA1, UBE2S, GPRC5A, RGS7, TFPT, THAP1, EEF1D, PSMD2, SKAP1, CSTF2T, DKK1, SAT1, IFNL1, FPR3, KHDRBS2, TGM3, UTS2, TAF6, GDNF, INSM1, LRP8, GHRL, NTRK3, BCAS4, HAUS1, CD28, PSMD3, PPP6C, PLG, BFAR, TBX20, NFKB1, ARFGAP1, STAT6, RAE1, ZMYM3, IL9, CDCA4, CAMK1D, MAPKAPK2, CLASP1, CADPS, DEPDC1, GINS4, FASTKD4, PIK3CG, PXMP2, IGFBP3, ABCC8, PRKAA2, RSAD1, GRIN2C, LGALS3BP, KDM5B, PDLIM5, CBFA2T3, DCAF10, KIF11, USP32, FATE1, IL10RB, ORM1, YTHDF1, RMI1, CHP2, FGFR3, CENPL, GDF9, ITGAV, SLC18A1, PLA2G2D, CCNE1, DRD1, RPA1, STAT3, RUNX1, TOX, SOD2, PIK3R1, HTR2C, C4BPB, GNAI3, ENTPD8, BDNF, GRB2, ALDH7A1, XCL1, BMPR1A, CDK5RAP2, S100P, DHRS13, CRKL, MAD2L1, MAP4K2, HTR1A, NR2C2, APOC1, CORT, FASN, AP2M1, GNAZ, GPRASP1, COL28A1, PDK2, SP1, TUBGCP2, HDAC1, EPHA6, RHOD, CDX2, DAB1, SLC27A2, INPP5K, DLX2, TRIM15, LTB4R, S100A9, GBP2, ATIC, PSMD8, DGCR8, LEF1, PAH, RFC3, EEF1A2, RNF2, NOC2L, DDX60, SULT1E1, GOLM1, GJA3, AKAP5, ETS1, NDST1, RPS15A, NEDD1, PNLIP, APEX1, SP5, SRXN1, SCARB1, WNT2, MUC15, MAPT, MT-CO1, CD83, RPS6KA4, S100A7, TG, ITGA3, USP1, CCL1, AGMAT, CATSPER1, TRIM36, IRF8, NKX2-1, RACGAP1, FGF4, TAL2, ARHGAP39, DIDO1, COL13A1, USP13, DYRK1B, EYA1, NPPA, RPS6KB1, PPP2R5D, CDK5R1, FSHB, NDEL1, WASL, SERPINF2, ERCC6L, OTUB2, GOT2, CYBB, SDC2, PACSIN1, NPM2, PSMC6, CD40, OR52M1, NEK3, EIF4H, ITGB1, MSH5, REPS2, CDC16, RELB, RBBP7, RFC5, MAP2K7, GSTA3, TMEM212, COL10A1, DEFB4A, NFKBIB, DRD2, PTPRA, RAB17, PNPLA3, WDR53, VAV1, NEUROD4, SELL, RPN2, OR8D2, MAPK8, CENPM, PLCB1, GATA6, KCNC1, SPIB, PARK7, SELE, CTSS, LGR5, DDC, IRF9, FAU, MAGEB1, SMC4, LRP1, ADCY1, CCL22, PCK2, LTF, MAGEA1, ANG, PDX1, YWHAE, PKNOX1, CENPN, SPATC1, LRRFIP1, ITGB3, SERPINE2, GNAS, DCK, SNF8, JUN, AKAP14, OXT, CDCA8, UGT1A5, RAC2, HOXB1, PRKD2, TRIM9, CCKAR, CIT, YES1, VCF1, IRF2, PSMC4, EMCN, GCG, PREP, LRRC26, MAPK1, TCP1, TSHB, GRM8, TCIRG1, PPP2R3A, CCK, NDC80, DCTN1, NUF2, ZC3H7A, PCOLCE, CDKN2C, CENPC, SNX20, OR52E6, LRRC58, COL4A1, LAT, SKA1, GATA5, SIRPA, CD40LG, TGM2, NDUFB9, KCNQ1, UCP2, UBE2C, AIM2, HMMR, TAF1, NPY1R, NAP1L1, NKX2-3, CSK, MORN1, RBPJL, FYN, SREBF1, PGD, RUNX2, ONECUT2, ICAM1, LIN7B, RIPK2, CCR8, SCNN1G, MC5R, PTH, POSTN, PI4KA, CABP2, CCHCR1, MYD88, OR4D6, CEP70, PRSS1, AK2, STK4, IFI6, STRN4, UGT1A9, NMS, PGK2, CDKN2D, NUP43, AOC1, GNGT1, PYY, SMC3, MAP3K8, GIT1, TYMS, ITGA2, CETN2, NXF3, KCNC2, KPNA2, NFIC, CXCR6, SDS, TGFB2, CITED2, OPRL1, NUP133, PAX5, MAST1, TFF1, GSR, CALML5, MMP16, CPE, WDR76, PWP2, ANK1, NUP210, FANCA, ASCL1, PMF1, CTNNA1, BAIAP2, GAD2, KIF14, MSX2, DLG4, IL6ST, OPRD1, MMP3, NR0B1, ARTN, DEGS1, CHGA, ATM, DNMT3B, CDC34, OASL, METTL3, MAPRE1, MCM3, CATSPERG, EIF4EBP1, NRTN, WAS, IL12RB2, FEV, JAK2, CCL7, SMAD3, IL4I1, FSHR, EFNA1, OR5W2, CPNE6, MTA1, DHCR7, ENO2, NUSAP1, CYP1A2, ADPGK, AANAT, OR9G1, ADCY2, NXPH1, PLA2G1B, PTPN12, NR2E3, TFAP2B, CD22, ALAS1, JAK1, NME4, HS3ST2, BRSK1, LCAT, SNRPG, ALB, DMP1, SMC2, DPPA4, IL2, TACC3, FAM81A, RAD51, PKP4, GATA1, JUP, BAK1, APLP2, CCDC25, ATOH1, CCNT2, MAP1LC3B, BUB3, UGT2B17, PCNT, NPB, CASP2, HK2, FGFR4, SYT1, RECQL, GABPA, UGT2B10, TRIM24, KISS1, NUP35, BLVRB, IL1B, SIM2, OR9I1, OR52D1, TESK2, FZD8, CES5A, OLIG2, IGFBP2, GABARAP, GNA15, MUC4, DUSP1, HLA-DRB1, KIF2C, GPR18, LCN1, TPH1, FBXW11, TCAP, GALNT4, NRIP3, SSX2IP, COX7C, VASP, FADS2, UNC119, PEX5L, VHL, IGF2BP1, IFNA6, RFC4, FASLG, SCYL2, NRBP1, VRK3, NEK2, MKNK2, CDC23, SST, IMPA1, GRP, CASK, TAS1R3, ITPKA, MTNR1B, KCNAB3, HS3ST3A1, PCGF2, MELK, MBD3L2, TNFRSF13C, IL3, REN, UGDH, CDC20, FOXA2, FRK, DCN, CGA, BARD1, MAPK9, CCND1, UHMK1, OR56B1, TRIM37, NOTCH1, ATP6V0A4, ATG16L2, CDK4, IFIT3, SPC24, SIX5, SMS, PRKAG1, RPS10, SMARCA2, UBB, RALGAPA1, ATP6V1B1, HDAC5, RPS6KA2, UTP18, HLA-DQA1, CD53, GFRA1, TOP1, FOXH1, TRPC3, COL5A2, PSMD4, PFDN5, RGS10, RGS4, PRIM1, TUBB, TACR3, GABRA5, MEF2B, CXCR2, GTF2B, LMO1, PANK1, EPHA8, AGR2, HEYL, CNGA3, PRMT7, ZBTB32, TMSB10, POMC, RPA2, UGT2A1, CRH, FAM3C, ASF1B, LMNB1, PTGS2, SGK2, CBX4, KCNJ3, UNC13A, PRKCI, CTBP2, DNM2, MESP2, PRKG1, NFATC1, TPX2, NME1, LRCH3, PCBP2, CARD14, MAGEB6, PMS1, UGT2B4, GNB5, EZR, TBR1, MC2R, OIP5, VGF, ELF3, PACSIN2, PSMC1, PTPRN, STK11, ETV7, NRXN1, MAGEA6, CXCL11, KIR2DL4, BMP1, PDCD6IP, IRF7, MDK, CSH2, UBC, MAP2K2, SHANK1, DDIT3, PRR11, POLD4, TIMP1, APLP1, CTPS2, ABL2, UHRF1, CER1, MPP3, IRF5, FBL, HES1, HLA-G, CSNK2B, NPM1, YWHAH, CRX, IL2RA, F2R, DDOST, IFNAR2, F13B, TNFRSF12A, STK24, RBCK1, FGF5, IFNG, KRT8, THBS1, FOXA1, C3AR1, PTPRC, HPRT1, SUMO4, DRD4, CXCR3, TOM1L1, TAF1C, DYDC1, POLR2K, FCGR2A, RNF43, TGFBR1, ADCY10, CLK1, EIF4A2, MX1, CBX1, ATF6, NANOG, KRT31, APP, MUC1, CPAP, BCAR1, BEX2, SMARCE1, APCS, ZNF221, CCNT1, BCL11A, TNFRSF18, ZW10, LY6E, LNX1, CCL25, ADCY9, RAD51AP1, OR4C16, COL6A2, PINK1, WDHD1, AURKC, OR56A1, MAPK8IP1, OR5AK2, SMARCB1, GAD1, ADRA1B, CBX2, HCLS1, GRAP2, IGSF21, SERPINC1, FGF10, CREBBP, BCAN, HES6, GLI3, SPDEF, AK1, GNRHR, CDC25A, ZNF428, CXCL9, CENPH, MAFK, RET, RGS14, PRKCA, NOX3, METTL6, NR1H2, PTBP1, MDFI, NME1-NME2, ZCCHC10, NCAPH, CDK10, MAGEA3, HJURP, MCM4, CDH10, NEK6, CBLN2, HOXD4, CCL4L2, SELPLG, F12, POLA2, SLC3A2, LRPPRC, CR2, SLC6A4, BCKDK, IGF1R, P4HB, APOA5, CDC42, CFB, IFI27, ERCC2, EXOC2, HTR3A, MCM10, CLEC4C, SI, SUMO1, MUC17, RHBDL1, SSX3, NCKIPSD, IL17A, GMPR2, SECTM1, ACOX1, COL9A2, HLA-A, NDUFB10, CSNK1G1, PBX3, SHC1, NTSR2, KIF2A, DGKZ, BLVRA, DVL3, BLK, MND1, CHRNA4, ENTPD4, NEK10, SPEG, ELF1, C2, DDX53, LHFPL4, NDUFS6, ITGA1, BTK, ZHX1, COL9A1, PSMA7, OR4C11, BEX1, ADRA2C, FANCI, SH3GLB2, GNAT1, SRA1, DYRK2, PSMB6, ARHGAP11A, CYP11B2, FLT3, RNF216, TRIM55, AHSP, ALPI, FUT7, PMCH, RNASEH2A, YWHAB, SLC25A6, PPP2R2C, FCER2, BLOC1S1, BFSP1, SYP, GPC2, CAPN2, KPTN, HELLS, SNRNP40, MAG, KRTAP3-1, MSH3, SERPINA5, KRT18, SP2, KLK3, FES, THUMPD1, IRS1, IL9R, ELOVL2, CARM1, NMRAL1, LBP, MYT1, PRDM9, GPX1, KCNK1, KIF20A, CENPQ, OR1J2, SPP1, SMAD2, SDF4, QRFP, MAPK8IP3, HTT, SLC8A2, CENPP, NHERF1, TTF2, COL1A1, CCL5, CREM, ADAM2, WNK1, SPO11, MMP2, IFIT1, CANT1, DPPA2, HTRA1, PPP2CA, KCNJ6, SH3GL1, MDM2, ORC1, LIPG, FPR2, SYNJ2, MDC1, TAS1R2, TGS1, RHPN1, PCSK2, CHEK2, LNX2, GSTA2, HDAC2, EMX1, CPLX2, UNC93A, UBA52, CDCA7, MEF2A, SLC17A2, PHB1, PPFIA2, DBF4B, ACP5, CDK5R2, MAP2K3, CFH, PAX8, IFNA16, CYP2B6, HSF1, IFNAR1, DDR2, CAMK2G, CDH1, MYCBP, SSBP4, EP300, PSMD11, PIK3CB, CCL11, THPO, MAGEA12, CXCR1, CDKL5, TBX1, ZNF263, GINS2, BUB1, ACVR1B, TH, MAP3K6, MS4A1, CENPU, AGRP, TAS2R10, DNAJC10, PRKAR1A, GABRA1, CASP3, SERPINA1, COL20A1, SNAI1, PREX1, UBE2Z, BLM, ACACA, USF1, FRAT1, UNC5A, HOXC11, USP8, PRP4K, MUC20, PARD3, EDN1, ERBB4, OR52E4, DCLK2, SALL4, PTPN6, RIBC2, FAM111B, KLK1, PIAS2, COMT, IAPP, SBK1, GPRC6A, AGXT2, LHB, CALM3, PRKCH, GPRASP2, BMPR2, ADCY7, ANAPC16, HAL, DMC1, COMMD3, TRRAP, OR6C6, TIMP2, GHSR, EPB41L3, EPS8L3, MMP13, NEK8, XCR1, ITPR3, COL1A2, BRIP1, SFMBT1, SMAD7, LZTR1, STAU1, OR5D16, KCNG4, PRKCE, OR11G2, TPH2, NINL, PSMB3, LIG3, CALCB, PRKCG, PTPN1, GMNN, SUPT6H, NPSR1, DLX5, GOT1, GNG2, RPL4, PTTG1, TNFRSF9, USP4, PPP4C, PIM2, CCR10, DGAT1, ADCK2, RPL15, TEX11, LCMT2, MATN1, ADRB1, ECT2, FOXG1, PAFAH1B3, NUAK1, CDCA5, OR1D2, HMGA1, CTSB, CKMT1B, CRK, LCMT1, YWHAZ, RSAD2, SRPK1, ACVR1, CRIP2, SPDL1, BARX1, GINS1, CDC25B, SYCE2, GNGT2, RPL13, GALR3, TBX5, MAGEA11, OR6A2, RASGRF1, ARL11, AREG, GLB1, CYP2C9, GNG12, RXFP3, ASPSCR1, VIPR2, DHX32, HAND1, TRIB3, PTEN, OR10A7, DTL, TCL1B, E2F8, FSD1, LIPF, SERPINE1, ACTL6B, CDK9, MAGEA9, MPP1, CHAT, SOX2, HDLBP, HTR6, CDK2, MAGEB18, PRAC1, CCR1, PSMC5, CHEK1, ATP6V0A2, PARD6B, MAPK10, WNT3A, HES4, BMP15, CEP55, PTDSS1, MED1, CLPS, PRKCZ, CSF3R, SNAP25, APC, KIF2B, CHRNB2, KCNQ2, PLK4, ANXA7, EWSR1, CASP8, GHRH, GNG8, ZNF622, SPAG9, AR, MS4A7, GABRG2, CTNNB1, TSC2, NCF1, ANLN, MIS12, CENPK, TNK2, AURKA, CD5, TP73, TAS2R13, PMS2, UBE2T, PTGER1, CAMKK1, COL6A1, COIL, NSL1, GRK1, TACR2, C8B, CACNA1H, KCNF1, HNRNPF, RANGAP1, HOXC6, MYOC, KCNH6, CCR4, ERBB2, SOCS1, RGS6, CDX4, ONECUT1, OR10AD1, TYMP, RRM2B, SNAPIN, PCDHA4, KREMEN2, ENPP7, CSNK2A1, INS-IGF2, KCNH1, FST, SNRPB, USP7, POGK, ASGR1, PSME1, OAS1, LIN9, PLA2G3, RNH1, CD302, HLA-DRA, OR8D1, UQCRB, EFNA3, GNB2, CYP3A43, PARD6A, NR0B2, OR4S2, RUVBL2, TBL3, CD74, RFX5, GNAT2, ZDHHC12, GUSB, ESCO2, TGFBI, BRCA1, CCL20, ANKS4B, SP4, ASCC1, CAMKK2, RAN, GNRH1, PPP1CC, COL12A1, NTSR1, MLH1, NPFFR2, RAC1, TRAF4, YEATS4, SNW1, PUF60, CPB2, APOA1, RPLP0, CDSN, RXRG, PACRG, CXCL13, OR1A2, SLC39A6, GNB4, FFAR1, KIF23, GOLGA5, GATA2, BMP2K, F2RL1, EME1, TOP2A, GLP1R

Column: media-2.xlsx-Table_S2-Basal
Caption: in each subtype. Complete lists of genes and their frequencies are provided in the **Supplementary Table S1**
Genes (1555): CTSG, LRP1, PLG, MGLL, MSX1, PLK3, HSD17B8, MYL4, RCOR3, LPAR3, MAP4K2, ATRNL1, SUFU, CDIPT, CDK5R1, NPY, CRYAA, TRIB2, ENPP2, VTN, GABRB2, MDFIC, CCL11, FN1, ATP6AP2, ALOX15B, STK16, FSHB, TNIK, CES1, PAEP, ARRB2, GRK6, ADCY8, CXCL16, GSTM2, CNR1, PLCB1, FLT1, NMS, RPS6KA6, KAT5, ELK1, MASP1, GABRB3, PRKACA, PIGR, OR7A5, FPR1, STMN2, CYP2C19, APCS, NRXN1, TRIB3, ELANE, HMGCR, MAPK14, VIPR2, PAK4, CXCR2, CCR6, HIPK4, LCK, AVPR1A, ADH1B, NANOS1, GSG1, HNF4A, MYB, KRT13, CYP7A1, ADIPOQ, PDYN, SELENBP1, RDH14, DMRT2, HMGCS2, CDK2, GFRA1, CEL, MYLK2, ANKRD1, TNNT3, WNT10B, RGS6, GPER1, FGB, DES, WNT2B, CTNNB1, CCL23, COL17A1, MAP3K8, HPR, AUH, SGK1, FGF19, PGC, GLRA2, LCT, CYP2C9, FOXA1, HTR2C, SLCO1A2, CCR2, RAC1, IL9, ADRA2A, CSNK2A1, COL1A2, MAP3K14, TNNI2, AK5, ANXA7, ZNF410, EYA2, IL33R, CDH13, HIF3A, MIS12, KCNG4, NRBP2, ANXA1, WNT16, MAFK, TGFBR1, MGST3, CSNK1D, RPS6KA3, IRS1, CMTM6, F3, PIK3C2G, DEFB1, SLC10A1, KCNC2, GABRA4, F2RL1, NTS, ADORA1, LCMT1, GSTA2, FGF9, GATA6, INSR, PTGS2, GNA14, NEK9, RPL3L, MED31, CAMKK1, GABRG2, UGT2A1, RORA, PLK2, TF, OLIG3, PNMT, ADRA1B, GPR18, GRM7, DNM2, KRT5, CYP3A4, CEBPE, GNA15, PYY, SPTB, RIOK1, TRMT11, HDAC4, CHST5, TPM4, CKMT1A, MLX, OXTR, UGT1A8, MLKL, GLYAT, SERPINA7, TCF4, SMAD3, WIF1, UBC, NR4A1, MEF2C, ACVR1C, SRF, MYL1, DPYD, EGR3, PTGER3, GPX6, ALDH2, PRDM10, VPS11, MAK, SLCO1B1, RARG, FMO2, TNNI3K, SRPK1, SNCA, SCYL3, HSD3B7, CAMK4, ADCY1, CALCA, CALM2, CALCB, NPY5R, CSRP3, GNG8, GSK3A, NKX2-5, GTF2H1, TH, CAP1, PNOC, PFKFB1, EGFR, GSS, GRP, GABRB1, BLK, PTGFR, HEMK1, PAK2, DDC, FGF8, HCK, ADIPOR1, MYOCD, RETN, CLPS, PLA2G12B, OLFML3, FGF23, SPEG, ALOX5, GC, PSMD4, CHGA, FRK, SPINK1, PRKCZ, PIK3C3, UGT1A1, KLK1, UBE3A, FGF20, RXFP4, CYP2A7, PPP3CB, GRIN2B, MGST1, SAP130, DCLK2, NRBP1, ST6GALNAC1, GTF2F1, VCAM1, GRK7, MME, ACKR3, RAF1, CYP2J2, FGF1, ANKRD2, KAT2A, JAK2, CCL15, GNRHR, SNAI2, CXCL5, ZBTB9, ABCC8, CSK, CALM3, DLGAP2, WNT8A, CDK5, PAH, FGA, PRM1, WNT4, MFGE8, TBXA2R, DRD3, RGS18, S100B, DLX2, CYP1A2, TMSB4X, MYH2, RIOK2, HSD3B2, CYSLTR1, ODAM, RPS6KA1, NPW, KRTAP3-1, NT5C1A, RPS6KL1, EPHX1, MYL3, NPPC, VIP, MYH13, SNTB2, NID1, OXCT2, AR, FGG, LEP, WNT8B, SART3, PPP4C, CTNND2, TAL1, OR7C1, BRD3, PLA2G2A, CALM1, EPHA6, LMX1A, TP53RK, PLCG1, MAP2K6, AGT, MAPK10, GALR2, FGFR1, APOA1, NOS3, TTR, P2RY2, ADRB3, TEAD1, GNRH1, KISS1, MGST2, ATP2A2, KCND3, SMPX, GSTA5, DRD2, POLR2A, MED19, MYOG, FOXO1, HSPA8, GPX7, ZFY, ITIH2, STK4, GRB2, CFTR, MET, HBEGF, CYP11B2, PNLIP, SERPINA6, NR4A2, DYRK4, DEFA5, HTR1B, FASTK, POMC, GPRC6A, STK24, CCKAR, PDE6H, ACVR1, ADM, MATK, PTH2R, GSTP1, FCN2, GREM2, GSTA1, CSN1S1, MDFI, NLGN1, CCL1, PENK, STK36, PTGDR2, AMPD1, PAK6, PCNA, HTR7, BCL6, GHRL, DAB1, MAGEA12, FBN1, PTAFR, ADRA1A, MMRN1, UBE2I, EIF4B, NRAP, TACR1, USP15, GTF2A1L, MAPK3, ETS1, KISS1R, CCR9, MAEA, SYT9, PIP5K1C, UBE2J1, SP1, UTS2, ISL1, GRK1, CXCR1, CYP2B6, LIPE, NEBL, RYR1, PPP1CC, NRP1, APOA4, CES2, NR0B2, GPRASP2, DUSP22, PPARG, BMX, ADH7, TACR3, NPY4R, ALOX12B, TFAP2B, CXCL13, ALDH7A1, IL22, TFG, MED22, ORM1, CALCR, ZBTB16, RIOK3, CEP72, MYBPC2, PNRC2, HNF1A, MAPK11, PRKAG1, MYF6, CXCR3, UGT2A3, PRKACG, RORB, NEK6, AVPR1B, SCTR, FOXA3, DGAT2, ALOX15, NPFFR1, GH1, CCL13, HDX, CDC42BPA, AGRP, GNRH2, DNAH7, KNG1, CRP, SUMO2, CSF2, PLA2G4A, TTBK1, RPS6KB1, CARTPT, SLN, DCLK1, C1GALT1, LIPF, GRM5, PLA2G2E, CSNK1G1, COL3A1, EPOR, PRKAR2B, CGA, BRD4, ITPKB, RPS6KA5, STK31, PRMT6, SULT2B1, MTNR1A, TCAP, ALX4, LYPLA1, GALNT18, PLA2G12A, SYK, ATP2A1, ARAF, NME5, UCP1, SMARCB1, KCNA7, PRKCB, TTN, CYP3A43, CSNK1A1, NT5E, GPX4, PLAU, ASMT, GPX3, IQGAP1, MYOT, EBI3, ACTA2, SLC35D2, BHLHE41, HBA1, ESR2, THBS1, CCR1, SYNJ1, FHL1, ACTN2, JPH2, CTCF, HRH4, AGXT, RXFP2, MARK3, PTH, NPR1, CEBPZ, SIN3A, SSTR5, CRKL, ACAT1, UCP2, MYF5, PTN, UCP3, ALDH3A2, NPBWR2, CDK6, MC2R, NPY2R, CSF3, PRKAR1A, HDAC5, SCGN, PROKR2, ACTN3, ABL2, PRP4K, RXRB, CCL4L2, CCR7, CCL17, MYO1C, NMNAT2, OPRM1, CDKL3, CSF2RA, QRFPR, EDN2, EPHX2, IRAK1, CALML5, TAF1, EPB42, TCF3, IFNA1, BEX1, CIDEB, BMPR1A, HSD11B1, HBE1, DRD4, OPRK1, HSD17B2, SLC27A6, APOH, TIMP1, TRAF3, GPX2, TRIM27, SYT4, ADCK2, METTL6, TRIM28, KCNQ2, MYL2, BLVRA, HEY1, PFKM, RGS1, UGDH, SLC2A2, CCK, CARM1, KCNH7, LDB3, ACOT12, TPM2, TANC1, UNC45B, COL2A1, HTR4, CACNG6, SIRT1, BMP5, MC3R, MITF, ITGA7, PNLIPRP3, DLG2, YWHAQ, NANOG, HOXB13, ADH6, PROKR1, GGT7, TYK2, MED21, CKM, OPRL1, MS4A1, ACSBG2, DLST, PRKG1, CRH, EEF2K, ROCK2, BMP4, NTSR1, CXCL12, NMU, KCNV1, HIRIP3, OPN4, LPA, PF4V1, SEMG1, USP37, FGF4, ALDH1A2, AOC2, CD36, EPHA3, MTNR1B, CSNK1E, PTEN, NTHL1, CACNA1S, GUSB, IAPP, PDE2A, ADHFE1, PON1, CCL14, F2R, KRT1, CCR3, GCG, THRB, HTR1A, SPDEF, CXCL6, KRT4, ALDH3B2, IGF1R, CDX2, NEB, RAB17, APOA5, NKX2-1, CDH5, PGAM5, RPE65, FASTKD4, PRKCI, TAC4, AGTR1, GALR1, CDK9, EFNA3, MYOZ1, HOXD4, GPRASP1, F13B, IL2, WNK1, VRK3, IGFBP4, MAP3K7, PDGFRB, PCYT1B, SERPINB13, PZP, SCYL2, TWIST1, CYSLTR2, NR1H4, PMCH, C1QB, ALDH1A3, SOX2, CBL, CUBN, CXCL14, IL12B, BDNF, BLVRB, CALML3, PIP4K2B, XRCC6, FES, MCHR1, ADH4, OXT, NR5A2, STK32B, CRHBP, MAP3K3, NPFF, NR5A1, SCD, COMT, EFNB3, TLN1, TACR2, CA4, CDK4, LYZ, TCEAL6, KCNJ3, FOXP2, CYP2D6, SCG3, ADH5, IL1B, TMOD1, ACACB, TRH, PDK3, SOX10, EPHB4, ABCB11, MAPK9, EIF2S2, MAP3K5, FOXC2, TBX3, NF1, CHGB, NEK4, TOLLIP, EMX1, ODC1, MAPKAPK2, PTGER2, ALDH1A1, KLK2, PPBP, SPAG7, TP53, SREBF1, ADRB2, CSNK1G2, TUBB3, MAPK8, PTGIR, SPOP, GSTA3, ADCY9, FPR3, TRIB1, XCL2, FGFR3, G6PC2, GDF9, EDNRB, IDO1, TBX20, AKR1B10, CYP21A2, TFPI2, NEK3, EP300, HRH3, MC4R, WNT9B, NEK8, MCHR2, PPARA, EGR1, CACNA2D1, REN, TRIM72, CAMK2A, NR2E1, ZNF556, SELPLG, LBP, ERBB4, AMBP, ITGAM, HSFX1, BDKRB1, HADH, BRD2, FAAH, TAC1, TAGLN, IGSF1, STS, GHRH, CYP3A5, MAPKAPK5, PAX7, UGT2B28, NGF, FOXA2, CREBBP, ITPR2, NUCLEOLIN, ENPP3, MAP2K1, SERPINF1, TFF1, NCOA3, CYP2E1, CYP2A13, GATA4, MLNR, PRKCH, CRX, SPI1, NRGN, MBL2, CITED1, GATA2, IL6, EDN1, NRG1, FABP4, CAMK1D, IPMK, RAD21, CENPB, PRMT3, MEOX1, AURKAIP1, IGFBP3, NEU4, CHKA, SCT, FGFR4, NPFFR2, SERPINC1, KHDRBS2, CCL25, EREG, CXCL2, AVPR2, GGT6, DDIT3, CST3, ID2, TRIM63, GYPA, NOC2L, TAT, ILK, WWP1, RNASE4, PROK1, CLIC1, PDIK1L, LPAR2, FZD1, SGK2, MED30, PLN, MOS, CACNG2, UBQLN1, EEF1G, RGS4, EN2, CYP11A1, GNAT3, TSHB, MAP2K5, DEFB4A, LDHD, STYK1, P2RY14, LCLAT1, PIM3, CDK7, CPNE6, MYOZ2, C8B, GALR3, ADORA2B, GPC1, STK10, CYP11B1, IFNG, SOX30, WNT2, CHRM2, ALOX12, LRIG1, BAAT, PRKX, RPS6KA4, CXCL8, KCNA10, PPP1CB, WNT7B, PKN3, FOSL1, LRP2, FBLN1, S1PR1, UGT2B10, BMPR1B, MYH1, SLCO1B3, ARMC6, PRKCA, PRLH, OPRD1, GSK3B, PPP1R12C, PAX3, NPR3, NTRK3, PIK3R4, COMMD3, FBP2, LALBA, CAV3, HTR1E, P2RY4, ANKS4B, CCR8, MSX2, PLA2G6, ANK2, TSPO2, PRL, MLYCD, CAMK2G, MAP1A, EIF2AK1, GKN2, CCL24, AKT1, UGT1A3, EWSR1, PRMT2, GNG2, PDPK1, UGT2B7, MAGEB6, TRIM54, XCR1, FCHO1, KCNH8, NPR2, COQ6, SHH, SEBOX, PIK3R3, ASCL3, FASTKD5, TNNT1, INPP5B, ANXA2, EGLN2, CDC42, CYP4F11, SSX2, MEP1A, GFRA2, GRK5, PHYHIP, CCL28, SPARC, AURKC, UGT2B15, P2RY12, CLK2, HCRT, GHR, CYP19A1, INS-IGF2, SNRK, ASIP, LEPR, VGLL2, GSTM4, RGS7, PRTN3, RB1, OTC, OGN, C3AR1, CHD9, MYLK3, SERPINA4, NEK10, FASLG, CYP26A1, NFKB1, SGCG, HP, LCN2, REST, SIN3B, MPO, APOC3, TNF, RBP4, CPNE3, CYP26B1, SSTR1, KCNA5, HMGCL, UGT1A7, MKNK2, PRKCQ, NTSR2, KRT39, PLA2G3, HDAC1, PLA2G15, KCNH5, C4BPA, RARA, TBX6, MEOX2, DAPK2, PACRG, IGF1, FABP9, FGFR2, CYP2A6, CX3CR1, TRDN, AQP2, OXCT1, CPAMD8, MC5R, DYRK1B, GRB7, ENO1, LGALS3, IL4, PIP5K1B, GPD1, MLN, RAB27A, F2, PTK2B, ACVR1B, ESRRA, ACSL1, AQP7, MAPRE1, GSTZ1, HSD3B1, PRMT5, INPP5E, LATS1, EDNRA, MED23, ITGA2B, CTSE, DDR1, CD81, APOB, LTB4R, CLK1, IL18, NMUR2, FSHR, ACTA1, RDH11, NGFR, NRG2, ACTR1B, ANGPT1, GRPR, ESRRG, MAG, UGT1A5, STAT3, RYR2, DDX3Y, GNG13, NOL7, ABL1, PIK3C2B, CAMK2B, NAT2, FABP1, PHB1, MAOB, CER1, PCSK1, SERPINA1, CCL19, GLRB, CXCR5, MYL7, NPS, MED15, GOLGA5, MIP, BBS2, TXNIP, TGFA, STK25, ALDH9A1, DDX5, CCND1, PTGER4, TPH2, ACTB, IL5, MSTN, EPHA7, CAMK2D, HBB, NOS2, PROK2, CYP1A1, PPP3CA, CCKBR, ELN, CSN2, GRIA4, F7, WNT3A, BMPR2, GPX1, GLRX3, SNTG1, SERPINE1, GSTO2, GJB1, GCSH, PTGDR, PRKACB, PDGFRL, GSTT2B, ALX1, CACNG1, PTPRZ1, F13A1, TERF2, UGT1A4, PDE4C, UGT1A6, EYA1, CCL16, RET, NUPR1, F8, BCKDK, PF4, MYBPH, UHMK1, ARHGAP32, LRP5, RAX2, NHLH1, PRMT7, HTR2A, ADCY5, LCMT2, TRPC5, NPSR1, RUNX1T1, CDK3, NPY1R, ACAA2, STK40, SOST, BRS3, AVP, UGT2B17, NEK7, TNNC2, TBX4, GRAP2, SELP, SERPINA5, ADCK1, PTF1A, RBM17, CYP4A11, KCNA4, MYL11, MAOA, MAP2K7, TMSB4Y, PLA2G1B, MYH7, PIK3CG, OBSCN, GAST, ITPR3, ADCYAP1R1, LRSAM1, JUN, KLK3, SPRY2, LACRT, SLC4A1, INPP4B, LIPC, STK38, AGTR2, FFAR1, GFAP, SST, G6PC1, CEBPB, BRCA1, MYBPC1, DCN, ELK4, PDGFRA, SLPI, PIP4K2A, PRKAA1, GATA1, ALDOB, CLU, EXOSC10, ASCL1, THBD, B3GALT1, CCDC85A, TTBK2, MAPK1, PAK1, UTS2R, AHSG, ANGPTL4, TSSK2, PLA2G2D, GLRA3, APOF, PON3, TNNC1, SERPINA11, AHSP, EIF3E, CHRNA1, HCAR2, INHBB, IGSF10, HTR2B, HTR1F, RXFP3, STAR, CYP2C8, PRKAA2, CAMKK2, NMRK2, MKNK1, UCN, GLP1R, CDK10, RFC1, ADRA2C, PDK4, CORT, NPB, CITED4, RAB3A, UBE2U, CHRM4, C3, FST, MEF2A, LRRC31, RPH3A, GNAI2, GSTM3, GSTM5, DYNLRB2, KIT, CYP17A1, GNAQ, ZNF263, IGFBP2, TGFB2, HSD17B12, ALDH3A1, CXCL9, UGT1A10, MAP2K4, ADCYAP1, GNAS, NTRK2, PRKAG3, AAK1, ELSPBP1, PTHLH, ERBB2, PKN1, PDE11A, P2RY13, RDH12, PLA2G10, RPS6KA2, CACNG8, SERPIND1, FMO3, CNN1, CHEK1, CACNG3, MYPN, HES1, TRHR, NMUR1, NOS1, MYC, DNASE1, SCGB1A1, ID1, NOG, WNT7A, PIM1, NR3C1, F10, PDK2, GIPR, CCND3, TYR, SAG, CSNK2B, TYRO3, RHAG, SSX3, CAV1, PDE3B, TNFRSF1A, HBZ, ZBTB33, IGFBP1, F2RL3, MAP2K3, FOS, CRIM1, GHSR, SORT1, CFD, MYOC, CPE, NCOA2, CD40LG, KDM3A, CMA1, EDN3, IGSF21, WNT1, PRSS1, FGF10, HAP1, PKLR, EIF4A2, GGT1, DYRK2, ACVRL1, PPP1R3A, DDR2, VDR, LHCGR, LYN, ITGB3, DLG4, OXER1, MYBPC3, GDNF, HSP90AA1, FYN, PREP, CTNNA1, ACTN1, SDR16C5, PLA2G7, UTS2B, VIPR1, CTNNBL1, BMP2, UGT1A9, PSKH1, PIK3CA, ACE2, ZAP70, DBH, TNK2, SDC1, STK38L, LPCAT4, NR0B1, SULT1E1, TPM1, ACVR2B, MYLK, FMO5, ONECUT1, ERBB3, CD99L2, PAX2, SERPINF2, ADCY2, KRTAP4-12, SLC10A2, PICK1, PIM2, YES1, LPL, KCNA1, PCSK2, PAGE4, PIK3R1, DNAH9, C4B, FPR2, MAPK7, VIM, HAND1, GSTK1, TCF12, FGR, FZD4, CGB5, IRAK3, FASN, TNNI1, NUP62, CYP26C1, WEE1, HDAC8, PRMT8, PDE8B, LHB, FADS2, ULK3, RNASE8, CSN3, RIPK3, NPPA, AACS, NUAK1, ENPP6, CDKN1C, GLP2R, TGFBR2, AGR2, PLA2G2F, ALDH1B1, KAT2B, AXL, CCL21, LIN7A, PEX5, PRKCD, PTGER1, CYP2C18, JUND, TSC22D3, C6, ALDH6A1, ACTG1, RXFP1, ALB, APC2, KERA, CYP3A7, UGT2B4, DRD5, CREB1, LBX1, HADHB, NCOR2, SSTR4, AKT3, ARHGAP20, TFF2, RPS4Y1, ADH1A, BMP2K, PRKCG, ATM, ZNF24, CTTN, TAC3, PTK6, SEMG2, PPP1R12A, POU1F1, PLIN1, ZCCHC8, PXK, FLNC, TSSK1B, BCHE, EPS8L3, CES5A, TBP, PLCZ1, S100A7, PINX1, TLR4, FGF2, TRIM55, APP, HTR5A, PTH1R, RCVRN, ADRB1, MAP3K13, HCRTR2, ADRA1D, EEF1A1, NR2F1, SERPING1, CCR5, IL20, MAP2K2, ZYX, CD44, MYOD1, SLC25A25, LTF, EGF, ID3, RXRG
